Paper: PMC8414676
Source: Rummagene, which extracts columns of genes from supplementary tables. Genes are given as human symbols even where the study used another organism, and not in the table's order.

Column: 13048_2021_864_MOESM2_ESM.docx-0-Gene
Caption: of gene primers used for qRT-PCR were synthesized by Tsingke (Nanjing, China) (Supplementary Table **1**)  Additional file 2: Supplementary Table 1: The sequences of gene primers used for qRT-PCR
Genes (6): ATR, CHEK1, GAPDH, NANOG, POU5F1, SOX2
